Paper: PMC11175448
Source: Rummagene, which extracts columns of genes from supplementary tables. Genes are given as human symbols even where the study used another organism, and not in the table's order.

Column: pone.0305422.s001.docx-0-Gene
Genes (9): EYS, MYO7A, POC1B, RPGRIP1, RHO, ABCA4, USH2A, ADGRV1, RP1L1

Column: pone.0305422.s002.docx-0-Gene
Genes (28): PRPH2, IMPDH1, CYP4V2, RS1, PRPF31, EYS, RP1, NR2E3, RPGR, ADGRV1, CNGB1, RP1L1, RPE65, CEP290, RP2, MERTK, USH2A, BEST1, MYO7A, RDH12, RHO, GUCY2D, TULP1, CNGA1, ABCA4, PROM1, PDE6B, CHM

Column: pone.0305422.s003.docx-0-Gene
Genes (30): CHM, CFAP410, CERKL, ADGRV1, CYP4V2, AIPL1, DHDDS, CNGB3, GNAT2, ABCA4, ZNF513, CLRN1, CNGA1, GRK1, CA4, EYS, CRB1, USH2A, CNGA3, FSCN2, CDH23, CDHR1, CACNA1F, CNGB1, DRAM2, FAM161A, CRX, CFAP418, CEP290, BEST1
